Paper: PMC10634155
Source: Rummagene, which extracts columns of genes from supplementary tables. Genes are given as human symbols even where the study used another organism, and not in the table's order.

Column: 13018_2023_4342_MOESM1_ESM.docx-1-Genes
Caption: following procedures: pre-denatured at 95 °C for 30 s, denatured at 95 °C for **1**  Additional file 1: Fig. S1. DEGs analysis. A, B Cross comparability evaluation of microarray data. C Heat map of the DEGs; red represented highly expressed genes, and blue represented low expressed genes. Fig. S2. Panorama of protein–protein interaction (PPI) network for DEGs. The PPI network constructed via STRING database representing the degree of gene interaction. Fig. S3. Identification of hub genes using Cytoscape and MCODE plugin. The PPI network constructed via STRING database representing the degree of gene interaction and hub gene modules. A Hub gene identified based on MCODE analysis. The lines between nodes represented interactions between genes. B The top 10 genes scored based on MCC method, and the color depth of genes represented the score. Fig. S4. Hub genes analysis. A The GO chord plot plotted using R package. The data consist of 3 parts: genes; logFC, for sequencing and gene block color; and GO term. B Matrix correlation analysis to demonstrate the correlation of genes between matrices. Table S1. The sequence of primers. Table S2. The top 15 differentially expressed genes. Table S3. The Top6 Go term. Table S4. Top6 KEGG pathway
Genes (28): ABCC9, C1QB, CAMK2N1, CEMIP, DISC1, EGR1, FABP4, GOLM1, HBB, HBD, LAMA1, LRRC17, LZTS1, MATCAP1, MBP, MYLK4, PLA2G2A, PLAU, POLH, S100A9, SGK2, SLITRK6, SPRYD7, SPTLC2, TMEM176A, TNFSF11, TSPAN11, ZFYVE28
